Gene lists read by software from the paper's tables and supplementary files (Rummagene). Names were converted to human gene symbols, whatever the organism studied; row order is not kept.

Genes (732): ABCF1 ACACA ACADL ACADVL ACAT2 ACSL3 ACSL4 ACSL6 ADH6 ADORA2A ADORA2B AHR AIFM1 AK4 AKT1 AKT2 AKT3 ALDH1A1 ALDH1A3 ALDH1B1 ALDH3A1 ALDH3B2 ALDOA ALDOB ALOX5 ANAPC4 ANGPT1 APH1A APOB APOC3 AQP1 AQP7 ARG1 ASB4 ATF4 ATM ATP6V1G3 ATP7A ATR B4GALT1 BAK1 BATF BAX BCL2 BCL2L1 BCL6 BID BLK BMP2 BPI BRWD1 BST2 BTK BTLA BTRC CACNB2 CACNB4 CALM1 CAMK2D CARD11 CARD16 CASP3 CASP8 CASP9 CBL CBLB CCL13 CCL2 CCL20 CCL21 CCL22 CCL5 CCNA1 CCNB1 CCNB3 CCNC CCNT1 CCNT2 CCR1 CCR2 CCR5 CCR7 CD101 CD14 CD160 CD163 CD180 CD19 CD200R1 CD209 CD22 CD226 CD244 CD27 CD274 CD276 CD28 CD33 CD38 CD3D CD3E CD3G CD4 CD40 CD40LG CD48 CD5 CD6 CD68 CD69 CD70 CD72 CD79B CD80 CD84 CD86 CD8A CD8B CD96 CDC14B CDC16 CDC20 CDC25A CDC42 CDH1 CDKN1C CDKN2C CDY2A CEACAM1 CEACAM3 CEBPB CEBPD CER1 CFLAR CHEK1 CHRD CHRDL1 CHUK CIITA CISH CLCA1 CLCF1 CMKLR1 CNTF CPA3 CPA4 CPT1C CR2 CREB3L2 CREB5 CREBBP CRLF1 CRLF2 CRTAM CSF1 CSF1R CSF2 CSF3 CSF3R CTBP2 CTF1 CTLA4 CTSW CUL1 CUL2 CXCL11 CXCL8 CXCL9 CXCR3 CXCR6 CYLD CYP26A1 CYP26C1 CYP7A1 CYP8B1 DAPP1 DCN DCTN6 DGKA DGKZ DHRS3 DIABLO DLD DLL3 DLL4 DNM1L DNMT3A DNMT3L DRAP1 DTX4 DUSP1 DUSP9 DVL1 DYDC1 E2F1 E2F2 E2F5 ECHS1 EFNA1 EGF EGFR EHHADH EIF4B ELOVL2 ELOVL3 ELOVL4 ELOVL7 ENTPD1 ENTPD2 EOMES EYA1 EYA4 FABP1 FABP4 FADD FAS FASLG FBLL1 FBP2 FBXW4 FCAR FCER1G FCER2 FCGR2B FCRL2 FCRL4 FGA FGF10 FGF18 FGF19 FGF2 FGF22 FOS FOXO1 FOXO3 FOXP3 FPR1 FUT4 FYN FZD2 FZD7 G6PD GADD45A GAPDHS GATA3 GATA6 GBP2 GBP3 GCKR GDF6 GHR GK GLS GLS2 GNG12 GNLY GOT2 GRAP2 GRB10 GRB2 GREM2 GSK3B GYS2 GZMA GZMB GZMH GZMK GZMM HADHB HAVCR2 HCST HDAC7 HDAC9 HDC HEY1 HEY2 HGF HIPK1 HLA-DPA1 HLA-DPB1 HLA-DQA1 HLA-DQA2 HLA-DQB1 HLA-DQB2 HLA-DRA HLA-E HMGB1 HNF1A HRAS HSD11B1 ICAM1 ICOS ICOSLG ID2 IDO1 IDO2 IFIT1 IFIT3 IFNA5 IFNA6 IFNG IFNK IKZF1 IL10 IL10RA IL10RB IL11 IL11RA IL12A IL12B IL12RB1 IL13 IL13RA1 IL15 IL16 IL17A IL18 IL1A IL1B IL1R1 IL1R2 IL1RAPL1 IL1RN IL2 IL21 IL21R IL24 IL27RA IL2RA IL3 IL31 IL31RA IL33R IL36G IL36R IL4 IL5 IL6 IL6R IL6ST IL7 IL7R IL9 IL9R INPP5D INPPL1 INS IRAK3 IRAK4 IRF2 IRF4 IRF8 IRS1 ITCH ITGA10 ITGA6 ITGAE ITGAL ITGAV ITGAX ITGB3 ITGB8 ITPR1 ITPR2 JAG1 JAK1 JAK2 JAK3 JARID2 JUN JUNB JUND KCNK2 KDM3A KIR3DL3 KLF2 KLRB1 KLRC1 KLRD1 KLRG1 KLRK1 KRAS LAG3 LAIR1 LAMB4 LAMP1 LAMTOR3 LCK LCP2 LDHA LDHAL6A LEF1 LEPR LGALS9 LIF LIFR LILRA1 LILRA3 LILRA4 LILRB1 LILRB2 LILRB3 LILRB4 LPAR1 LPL LRP6 LRRK2 LTBP1 LYN MAGI2 MALT1 MAML3 MAP2K2 MAP3K13 MAP3K8 MAPK1 MAPK10 MAPK11 MAPK13 MAPK14 MAPK3 MAPK8 MAPK9 MBD3 MCL1 MCM5 MCM7 MIF MMP14 MMP3 MMP9 MRAS MS4A1 MS4A2 MS4A4A MST1R MX1 MX2 MYSM1 NAA50 NCF4 NCOR2 NCR1 NCR2 NCR3 NFAT5 NFATC1 NFATC2 NFATC3 NFATC4 NFE2L2 NFIL3 NFKB1 NFKB2 NFKBIA NFKBIB NFKBIE NKG7 NOS2 NOTCH2 NPRL3 NR4A1 NRAS NRDE2 NRL NT5E NTF3 NUP54 OAS1 OAS2 OAS3 OAT OAZ1 ORC2 ORC4 OSM OSMR PBX1 PBX3 PCK1 PCTP PDCD1 PDCD1LG2 PDGFD PDGFRA PDGFRB PDHB PDK4 PECAM1 PGK1 PGLYRP2 PGLYRP3 PHC3 PIAS1 PIAS2 PIK3AP1 PIK3CA PIK3CB PIK3CD PIK3R1 PIK3R2 PIK3R3 PITX2 PKN2 PLCG1 PLCG2 PLSCR1 PML PNOC POLR2A PPARG PPARGC1A PPIA PPM1A PPM1F PPP1CB PPP2CA PPP2CB PPP2R1A PPP2R1B PPP2R5A PPP2R5B PPP2R5C PPP2R5E PPP3CA PPP3CC PPP3R1 PPT1 PRDM1 PRDM16 PRF1 PRKAA1 PRKAA2 PRKAG3 PRKCB PRKCZ PRKDC PRL PSMA1 PSMA6 PSMB10 PSMB9 PSMC6 PSMD6 PSME2 PTAFR PTGER4 PTGR1 PTGS2 PTK2B PTPN11 PTPN18 PTPN2 PTPN22 PTPN6 PTPN7 PTPRC PTPRJ PTPRK PTPRS PVRIG PYCR1 PYCR2 RAC1 RAG1 RARA RARB RASGRF1 RASGRP1 RASGRP3 RBL2 RBX1 RELA RELN RGS16 RGS2 RHEB RICTOR RIMKLA ROCK1 RORA RRAGC RRAS RSAD2 RXRG S100A12 S1PR1 SCN2A SCP2 SDHA SEL1L SELE SELL SEMA4D SESN1 SESN2 SESN3 SF3B1 SFN SFRP1 SFTPA1 SH2D1A SHC4 SIGLEC1 SIGLEC5 SIGLEC6 SLAMF6 SLC2A12 SLC2A6 SLC7A5 SLC8A1 SMAD2 SMAD3 SMAD4 SMAD9 SMARCA4 SMC3 SNAI2 SOCS1 SOCS2 SOCS3 SOS1 SP100 SPAG9 SPIB ST3GAL6 STAG2 STAT1 STAT3 STAT4 STAT5A STAT5B STC1 STC2 STIM1 STK11IP SUMO1 SYK TAB2 TAF6L TAPBP TAX1BP1 TBC1D10B TBK1 TBL1XR1 TBP TBX21 TCF7 TCL1A TDRD1 TELO2 TERT TGFB1 TGFB2 TICAM1 TIGIT TIMP1 TLE4 TLR1 TLR10 TLR2 TLR7 TMED2 TNF TNFAIP3 TNFRSF10A TNFRSF14 TNFRSF17 TNFRSF18 TNFRSF1A TNFRSF1B TNFRSF4 TNFRSF9 TNFSF10 TNFSF18 TNFSF4 TNFSF9 TOX TOX2 TOX3 TOX4 TPP2 TRAF2 TRAT1 TREM2 TRIM2 TRIM29 TRIM33 TRIM35 TRIM36 TRIM46 TRIM48 TRIM9 TRPC1 TRPC6 TRPM7 TSLP TTK TUSC2 TWIST1 TYK2 TYROBP UBB UBE2D1 UBE2I UCP1 UHRF1 ULBP2 ULBP3 USP15 VAV2 VAV3 VCAM1 VDAC1 VEGFA VSIR VTCN1 WNT11 WNT2 WNT3 WNT3A WNT4 WNT6 XAF1 XIAP YES1 YWHAZ YY1 ZAP70 ZBTB16 ZFP36L2 ZNF683
Column: DataSheet1.csv--Name

Genes (360): ACSL6 ADORA2A ADORA2B AK4 ALDH1A1 ALDH1B1 ALDH3A1 ALDH3B2 ALOX5 APOC3 AQP1 AQP7 ARG1 ASB4 ATM ATP7A BCL2L1 BCL6 BID BLK BST2 BTK BTLA CACNB2 CARD16 CASP8 CCL13 CCL2 CCL20 CCL22 CCL5 CCNA1 CCNB3 CCR1 CCR2 CCR5 CCR7 CD101 CD14 CD160 CD163 CD180 CD200R1 CD22 CD244 CD27 CD276 CD28 CD33 CD38 CD40 CD40LG CD6 CD68 CD70 CD80 CD84 CD86 CD8A CD8B CDC14B CDC25A CDH1 CDKN1C CEACAM1 CEACAM3 CEBPD CHEK1 CHRD CISH CLCF1 CMKLR1 CPA4 CPT1C CREBBP CRLF2 CSF1 CSF1R CSF2 CSF3 CSF3R CTF1 CTSW CXCL11 CXCL8 CXCL9 CXCR3 CXCR6 CYP26A1 CYP7A1 CYP8B1 DCN DGKA DGKZ DHRS3 DTX4 DUSP1 DUSP9 E2F1 E2F5 EFNA1 EGF EGFR ELOVL3 ELOVL4 ELOVL7 ENTPD1 ENTPD2 EOMES EYA1 EYA4 FABP1 FABP4 FASLG FCER1G FCER2 FCGR2B FCRL2 FGA FGF10 FGF18 FGF2 FOS FOXO1 FOXO3 FOXP3 FPR1 GBP2 GBP3 GDF6 GK GLS2 GNG12 GNLY GOT2 GRAP2 GRB10 GREM2 GYS2 GZMA GZMB GZMH GZMK GZMM HAVCR2 HCST HDAC9 HDC HEY1 HLA-DQA1 HLA-DQB1 HLA-DQB2 HLA-E HSD11B1 ICAM1 ICOS ICOSLG ID2 IDO1 IFIT1 IFIT3 IFNA5 IFNA6 IFNG IL10 IL10RA IL11RA IL12RB1 IL13 IL15 IL16 IL17A IL1A IL1B IL1R1 IL1R2 IL1RAPL1 IL1RN IL2 IL21 IL21R IL24 IL2RA IL3 IL31RA IL33R IL36G IL6 IL6R IL6ST IL7 IL7R IL9 IL9R IRF4 IRS1 ITGA10 ITGA6 ITGAE ITGAX JAG1 JAK3 KCNK2 KLF2 KLRB1 KLRC1 KLRD1 KLRG1 KLRK1 LAG3 LAIR1 LEF1 LGALS9 LIF LIFR LILRA4 LILRB1 LILRB2 LILRB3 LILRB4 LPAR1 LPL LRP6 LRRK2 LTBP1 LYN MAML3 MAP3K13 MAP3K8 MAPK10 MAPK8 MCL1 MMP14 MMP9 MRAS MS4A4A MX1 MX2 NCOR2 NCR2 NCR3 NFATC2 NFATC3 NFATC4 NFIL3 NFKB2 NFKBIA NKG7 NOS2 NR4A1 NRL NT5E OAS1 OAS2 OAS3 OAT OSM PDCD1 PDGFD PDGFRA PDK4 PECAM1 PGLYRP3 PHC3 PIK3AP1 PIK3R2 PIK3R3 PKN2 PLCG1 PLCG2 PLSCR1 PPARG PPARGC1A PPM1F PRDM16 PRF1 PRKAA2 PRKAG3 PRKCZ PRL PTAFR PTGER4 PTGR1 PTGS2 PTPRC PTPRK PTPRS PYCR1 RAG1 RARB RASGRP3 RBL2 RELN RGS16 RGS2 RICTOR RIMKLA RRAS RSAD2 RXRG S100A12 SELE SELL SESN1 SESN3 SFN SFRP1 SHC4 SIGLEC6 SLC2A6 SLC7A5 SLC8A1 SMAD9 SNAI2 SOCS1 SOCS2 SOCS3 SP100 STC2 SYK TAPBP TBX21 TCF7 TIGIT TIMP1 TLR1 TLR2 TLR7 TNF TNFAIP3 TNFRSF10A TNFRSF14 TNFRSF17 TNFRSF18 TNFRSF1B TNFRSF4 TNFRSF9 TNFSF10 TNFSF18 TNFSF4 TNFSF9 TOX TOX2 TREM2 TRIM2 TRIM29 TYROBP UCP1 UHRF1 ULBP3 USP15 VAV3 VCAM1 VEGFA VSIR WNT2 XAF1 ZAP70 ZBTB16 ZFP36L2
Column: Table1.xlsx-Sheet_1-Gene

Genes (268): AHR AIRE APEX1 AR ARNT ATF1 ATF2 ATF3 ATF4 ATF5 BATF BCL11B BCL3 BCL6 BHLHE40 BHLHE41 BMAL1 CEBPA CEBPB CEBPD CEBPG CIITA CLOCK CREB1 CREM CTCF CTNNB1 CUX1 CXXC1 DBP DDIT3 DLX4 DNMT1 DNMT3A DNMT3B E2F1 E2F3 E2F4 EBF1 EGR1 EGR2 EGR3 ELF1 ELF3 ELF4 ELK1 ELK3 EOMES EP300 EPAS1 ERG ESR1 ESR2 ESRRA ETS1 ETS2 ETV4 ETV5 ETV6 EWSR1 EZH2 FLI1 FOS FOSB FOSL1 FOSL2 FOXA2 FOXM1 FOXN1 FOXO1 FOXO3 FOXO4 FOXP1 FOXP3 GABPA GATA1 GATA2 GATA3 GATA4 GATA6 GFI1 GLI1 GLI2 GLI3 HBP1 HDAC1 HDAC3 HES1 HIF1A HLF HLX HMGA1 HNF1A HNF4A HOXA10 HOXA9 HR HSF1 ID1 ID2 ID3 IKZF1 IRF1 IRF2 IRF3 IRF4 IRF5 IRF7 IRF8 IRF9 JDP2 JUN JUNB JUND KAT5 KAT7 KLF15 KLF2 KLF4 KLF5 KLF6 KMT2A LEF1 LHX2 MAF MAFK MAX MAZ MBD1 MBD2 MECOM MEF2A MEF2C MEF2D MITF MSC MTA1 MXD1 MYB MYC MYCN MYOD1 NANOG NCOA1 NCOA2 NCOR1 NCOR2 NFAT5 NFATC1 NFATC2 NFATC3 NFATC4 NFE2L2 NFIA NFIC NFIL3 NFKB1 NFKB2 NFKBIB NFKBIZ NFYA NKX3-1 NOTCH1 NR0B1 NR0B2 NR1D1 NR1H3 NR1H4 NR1I2 NR1I3 NR2C2 NR2F2 NR3C1 NR3C2 NR4A1 NR4A2 NR4A3 NR5A1 NR5A2 NRF1 PAX3 PAX5 PAX6 PGR PITX2 POU2F1 POU2F2 POU5F1 PPARA PPARD PPARG PPARGC1A PRDM1 RARA RARB RARG RB1 RBPJ REL RELA RELB RFX5 RFXANK RFXAP RORA RORC RUNX1 RUNX2 RUNX3 RXRA SATB1 SFPQ SIRT1 SMAD1 SMAD2 SMAD3 SMAD4 SMAD5 SMAD7 SMARCA1 SNAI1 SNAI2 SOX9 SP1 SP2 SP3 SPI1 SPIB SREBF1 SRF SSRP1 STAT1 STAT2 STAT3 STAT4 STAT5A STAT5B STAT6 TBP TBX21 TCF3 TCF4 TCF7 TCF7L2 TFAP2A TFCP2 THRA TP53 TP63 TP73 TRERF1 TTF1 TWIST1 TWIST2 USF1 USF2 VDR VSX2 WT1 XBP1 YBX1 YY1 ZBTB16 ZBTB7A ZNF148 ZNF354C ZNF699 ZNF91
Column: Table2.xlsx-T-VD3DC_vs_T-DexVD3DC_all_TF_ac-source; Table2.xlsx-T-DexVD3DC_vs_T-MatDC_all_TF_ac-source; Table2.xlsx-T-VD3DC_vs_T-MatDC_all_TF_activ-source

Paper: PMC12765710
